Source: Rummagene, which extracts columns of genes from supplementary tables. Genes are given as human symbols even where the study used another organism, and not in the table's order.

Genes (24): CCDC9B, CES4A, CLDND1, CNEP1R1, COX5B, CPM, DNAJB1, DOCK5, FAM133B, FKBPL, FNBP1, GDPD5, GLMN, MEMO1, MRPL43, MYL12A, NECTIN2, OSM, POFUT2, RNFT2, SLC20A1, TAF1C, TLK2, TPMT
Column: 41398_2021_1756_MOESM1_ESM.xlsx-1_delta_interaction-gene
Caption: differential GR-response gene expression analysis (combined GR-DEA) in all participants controlling for sex (Fig. **1**)  Supplementary Tables (all)

Genes (1992): AARS1, ABCA3, ABCA7, ABCC3, ABCC4, ABI3BP, ABTB3, ACACA, ACACB, ACBD4, ACCS, ACCSL, ACKR1, ACOX1, ACOX3, ACP2, ACP6, ACP7, ACSL5, ACSS2, ACTA2, ACTG1, ACTG2, ACTN2, ACTN3, ACTN4, ACTR1A, ACTR3, ADAM12, ADAM15, ADAM22, ADAMTS18, ADAMTS4, ADAMTSL3, ADCK1, ADCK5, ADCY2, ADCY3, ADCY4, ADGRE1, ADGRE2, ADGRE3, ADK, ADPGK, AFAP1, AFDN, AFF3, AFG2B, AGA, AGBL3, AGO2, AGPAT2, AGTRAP, AHCY, AHNAK, AIFM3, AJUBA, AKAP10, AKAP13, AKNA, AKR1D1, AKTIP, ALCAM, ALDH16A1, ALDH1L1, ALDH3A2, ALDH9A1, ALG3, ALG5, ALKBH5, ALOX5, ALOX5AP, ALPK3, ALPL, ALS2, ALS2CL, AMFR, AMPD2, AMPD3, AMZ2, ANAPC2, ANAPC4, ANAPC7, ANKDD1A, ANKH, ANKMY1, ANKRA2, ANKRD10, ANKRD11, ANKRD13A, ANKRD16, ANKRD33, ANKRD40, ANKRD55, ANKS1B, ANKS6, ANKUB1, ANO1, ANO2, ANP32A, ANXA2, ANXA3, ANXA6, ANXA9, AOAH, AP1M2, AP2A1, AP2B1, AP3B1, AP3S1, APBB3, APH1B, APOBEC3C, APPL2, APRT, ARAP1, ARF3, ARHGAP24, ARHGAP30, ARHGAP33, ARHGAP45, ARHGDIB, ARHGEF17, ARHGEF19, ARHGEF2, ARHGEF25, ARHGEF3, ARHGEF33, ARK2N, ARPP19, ARRB2, ARRDC2, ARRDC4, ARRDC5, ARSA, ARSB, ARSG, ART3, ASAH1, ASAP1, ASB7, ASCC1, ASCC2, ASGR2, ASPDH, ATAD2B, ATF4, ATF6, ATG16L1, ATL3, ATOX1, ATP2A1, ATP2B1, ATP2B4, ATP5MC1, ATP5MGL, ATP5PD, ATP6V0A1, ATP6V1C1, ATP6V1E1, ATP8B4, ATPSCKMT, ATXN3, AXL, AZGP1, B2M, B3GALNT2, B9D1, BACH2, BAG4, BAIAP2, BAIAP2L1, BAK1, BARD1, BARX2, BAZ2B, BBS9, BBX, BCAP29, BCAS4, BCKDHA, BCKDHB, BCL2L13, BCL7A, BCR, BEST3, BIN1, BIRC3, BLK, BLM, BLOC1S4, BLVRA, BLVRB, BMAL1, BMP2K, BPHL, BPIFA3, BRAF, BRAT1, BRD2, BRD7, BRD8, BRF1, BRIP1, BRWD1, BST1, BTN2A2, BTNL3, BZW2, C11orf21, C12orf43, C14orf93, C19orf53, C1GALT1, C1QC, C21orf58, C21orf91, C3AR1, C3orf70, C6orf15, C7, C9, C9orf50, C9orf72, CA10, CAB39L, CABP2, CACNA1E, CACNA1G, CAD, CALHM6, CALN1, CAMK1D, CAMTA2, CAND2, CAPG, CAPN1, CAPN12, CAPN13, CAPS2, CARD19, CARD8, CARMIL1, CARS1, CARS2, CASP10, CASP7, CASP8, CASQ1, CAST, CATSPER4, CATSPERD, CATSPERG, CATSPERT, CBARP, CBS, CBY1, CC2D2A, CCDC12, CCDC146, CCDC15, CCDC33, CCDC40, CCDC69, CCDC9, CCHCR1, CCL17, CCL27, CCND3, CCNK, CCR3, CCR6, CCSER2, CCT3, CCT4, CCT5, CCT6A, CD244, CD28, CD36, CD3E, CD4, CD44, CD55, CD5L, CD63, CD86, CD8A, CD93, CDA, CDC123, CDC25A, CDC27, CDC42BPA, CDC45, CDCP1, CDH1, CDK13, CDK18, CDK2, CDK5RAP2, CDKL1, CDS2, CEBPZ, CELF4, CELSR2, CENPV, CEP104, CEP19, CEP41, CERS4, CES4A, CFAP410, CFLAR, CHADL, CHAF1B, CHAMP1, CHI3L1, CHKA, CHLSN, CHN2, CHPT1, CHRNA3, CHSY1, CHURC1-FNTB, CIB1, CIB2, CIDEA, CIMAP1B, CIT, CIZ1, CKAP2, CKAP5, CKS2, CLCA2, CLCN7, CLDN19, CLDN5, CLEC12A, CLEC12B, CLEC16A, CLEC17A, CLEC2A, CLEC2B, CLEC2D, CLEC4A, CLPB, CLRN2, CLSTN3, CMC2, CMKLR1, CMTM4, CMTM7, CMTM8, CMTR1, CNN2, CNOT6, CNP, CNPY3, CNTN2, COBLL1, COG4, COG6, COG8, COL11A2, COL15A1, COL18A1, COL26A1, COL27A1, COL4A3, COL5A1, COL6A2, COL7A1, COL9A1, COLGALT1, COMMD10, COPA, COPG2, COQ6, COQ8A, CORIN, CORO1C, CORO2A, COX14, CPA6, CPEB4, CPLX1, CPM, CPNE3, CPSF2, CPT1B, CPT1C, CPVL, CRB1, CREB5, CRELD1, CRELD2, CRHR1, CRIM1, CRISPLD2, CRLS1, CROCC, CRTAC1, CRYBG2, CRYZ, CRYZL1, CS, CSAD, CSNK1G1, CSRNP1, CSTPP1, CTBP1, CTBP2, CTBS, CTDSP2, CTDSPL2, CTNNAL1, CTNNB1, CTSB, CTSC, CTSG, CTSS, CUBN, CUL1, CUL5, CXCL13, CXCL5, CYB561, CYB5D2, CYB5R3, CYBA, CYBRD1, CYFIP1, CYP2C9, CYP2S1, CYP2W1, CYP3A5, CYP4F12, CYP4F22, CYP4V2, CYS1, DAPK1, DAPK2, DAZAP1, DBF4B, DBN1, DBNDD1, DCP2, DCST2, DCTN2, DDA1, DDTL, DDX11, DDX5, DDX59, DEF6, DEGS2, DENND2B, DEPDC7, DGLUCY, DHFR, DHODH, DHRS1, DHRS4, DHRS9, DHX58, DIABLO, DIP2A, DISP2, DKKL1, DLG2, DMAC2L, DMC1, DNA2, DNAAF11, DNAH10, DNAI1, DNAJA4, DNAJB13, DNAJB6, DNAJC15, DNAJC2, DNAJC5B, DNAJC7, DNASE2, DNM1L, DNMT3A, DOCK3, DOCK4, DOCK5, DOT1L, DPH3, DPYSL2, DRAM1, DRC4, DRG2, DSC1, DSCAM, DSCAML1, DSE, DSTYK, DUSP14, DUSP3, DXO, DYNC2I1, DYNLRB1, DYNLT2, DZANK1, E2F5, EBF2, EBPL, ECE2, ECI1, ECM1, ECPAS, EDAR, EEF1D, EEIG1, EFCAB13, EFHD2, EGFL7, EHBP1, EHBP1L1, EHD4, EHMT1, EIF3D, EIF3L, EIF4ENIF1, EIF5, EIPR1, ELAPOR1, ELF2, ELF3, ELF5, ELMO1, ELP1, EMC8, ENC1, ENGASE, ENTPD6, EPHA1, EPHA10, EPHX1, EPHX2, EPN3, EPSTI1, ERAP1, ERAP2, ERBB3, ERCC1, ERGIC3, ERLIN1, ERMAP, ERN2, ERO1A, ETF1, ETFA, ETFB, EVL, EVPLL, EXOSC1, EXOSC7, EXPH5, EXT2, EYA2, EYS, FAAP100, FADS2, FAM107B, FAM110D, FAM114A1, FAM117B, FAM120B, FAM13A, FAM151B, FAM167A, FAM169A, FAM178B, FAM186A, FAM193A, FAM20A, FAM219A, FAM89A, FANCA, FARP2, FASTKD4, FAT2, FBLN5, FBN2, FBXL13, FBXL18, FBXO10, FBXO17, FBXO40, FBXW12, FBXW8, FCAR, FCER2, FCGBP, FCGRT, FCHSD2, FCN1, FCRL3, FCRL4, FCRL5, FCRLA, FDFT1, FECH, FER1L5, FERMT2, FEZ2, FGD2, FGFR1OP2, FHIP2B, FHIT, FHL2, FHL3, FHOD3, FIRRM, FKBP8, FKBP9, FLT3LG, FLVCR2, FLYWCH2, FMNL2, FMNL3, FOXJ2, FOXP1, FOXP4, FOXRED1, FPR2, FPR3, FREM3, FRMD3, FSTL4, FTCD, FXYD5, G3BP2, GABPB2, GAL3ST4, GALK2, GALM, GALNT6, GALT, GAPDH, GAPT, GARNL3, GART, GAS7, GASK1B, GATA4, GCAT, GCDH, GCH1, GCLM, GDE1, GDI2, GDPD5, GFI1B, GFUS, GGA1, GIT1, GLB1L3, GLDN, GLG1, GLIPR1, GM2A, GMDS, GMIP, GNA11, GNA12, GNAI3, GNAO1, GNB1L, GNG4, GNPTAB, GOLGB1, GOSR2, GP6, GPATCH8, GPBP1L1, GPLD1, GPR137B, GPR139, GPR160, GPR179, GPR88, GPS2, GPSM1, GPX7, GRB2, GRHL2, GRIN3A, GRM3, GRWD1, GSAP, GSDMA, GSN, GSTT4, GTF2H1, GTPBP3, GUCD1, GUCY1A2, GYS1, GZMB, H4C11, H6PD, HADHB, HAMP, HAO1, HAUS2, HAVCR2, HBP1, HCK, HCLS1, HDAC7, HDHD3, HDLBP, HEATR1, HEATR3, HEATR4, HECTD1, HECW1, HEG1, HEPACAM, HERC2, HEXB, HIBCH, HIP1, HIPK1, HLA-B, HLA-DOA, HMGN1, HMOX2, HNRNPL, HNRNPM, HOMER2, HORMAD2, HOXB9, HPCAL1, HPCAL4, HPS1, HPS4, HPSE2, HSD17B11, HSD17B12, HSD17B14, HSP90B1, HSPBAP1, HTT, HUNK, HVCN1, HYAL3, HYOU1, ICA1L, ICAM1, IFNAR2, IFNGR2, IFRD1, IFT140, IGF1R, IGF2R, IGFN1, IGHMBP2, IGSF5, IKZF1, IKZF3, IL12RB1, IL16, IL17RA, IL17RB, IL18R1, IL1RAP, IL20RA, IL33R, IL34, IL36R, IL4I1, IMP3, INF2, INHBC, INKA2, INO80, INO80E, INPP4B, INPP5E, INSIG1, INTS4, INTS9, INVS, IP6K2, IP6K3, IPO8, IQGAP1, IQGAP2, IQGAP3, IRAK2, IREB2, IRF5, ISCU, ITGA1, ITGAD, ITGAM, ITGAX, ITGB2, ITPA, ITPR1, ITPR3, ITSN1, JADE1, JAML, JMJD4, JPH3, KALRN, KANK3, KANSL3, KARS1, KAT6B, KAZN, KBTBD11, KBTBD2, KCNA6, KCNAB1, KCND3, KCNG2, KCNJ15, KCNN3, KCTD10, KDELR2, KDM3A, KDSR, KHNYN, KIAA1328, KIAA1671, KIF13B, KIF1B, KIF5A, KIRREL3, KLB, KLC4, KLHDC4, KLHDC8A, KLHL36, KLHL5, KLHL7, KLHL8, KLKB1, KLRG2, KMT5B, KPNA3, KRABD2, KRT20, KRT23, KRT26, KRT72, KRT74, KRT86, KSR1, KSR2, KTN1, L3MBTL3, LACTB, LAG3, LAMA5, LAMP5, LAMTOR2, LAPTM4B, LARP1, LATS2, LCLAT1, LCT, LDAF1, LDAH, LDLRAP1, LEPR, LEPROT, LGALS2, LGALS4, LGMN, LHPP, LIAS, LIG1, LIG3, LILRB1, LILRB5, LIMK2, LINS1, LIPA, LMBR1, LMNA, LMTK2, LNPEP, LNX2, LOC728392, LOXL2, LOXL4, LPAR5, LPCAT2, LPIN2, LRIT1, LRP1, LRP11, LRP8, LRR1, LRRC20, LRRC25, LRRC28, LRRC3C, LRRC47, LRRC8B, LRRC8C, LRRC8D, LSM14A, LSM3, LSR, LST1, LTA4H, LTBP4, LTK, LYAR, LYN, LYPD5, LYRM4, LZTS2, MACROD1, MAD1L1, MADD, MAGI2, MAML1, MAN1B1, MAN2A1, MAN2B2, MANBA, MANBAL, MAP2K5, MAP3K14, MAP3K7CL, MAP4, MAP7D1, MAPK9, MARCO, MATK, MATN3, MAU2, MBNL1, MBP, MBTPS1, MC2R, MCEE, MCFD2, MCM10, MCM3, MCM3AP, MCM6, MCTP1, MCU, MDGA1, MDM4, ME2, ME3, MED15, MED24, MED29, MED8, MEF2A, MEFV, MEGF11, MEGF9, MEIS3, METTL22, METTL9, MFAP1, MFGE8, MFHAS1, MFN2, MFSD12, MFSD6, MGAT1, MGAT5, MGME1, MGMT, MGST2, MGST3, MICAL2, MICB, MKRN2, MLKL, MMAB, MMP14, MMP2, MMP24OS, MOB1B, MOB3B, MOB3C, MON2, MORN3, MPHOSPH10, MPPE1, MPRIP, MR1, MRE11, MROH6, MRPL52, MRPL54, MRPS10, MRPS25, MS4A13, MS4A14, MS4A4A, MS4A6A, MS4A7, MSH3, MSRA, MSRB2, MSRB3, MT1B, MTA1, MTF1, MTF2, MTHFR, MTOR, MTPAP, MTRR, MTSS1, MVB12B, MVK, MXI1, MYBPC2, MYH10, MYH14, MYH15, MYH7B, MYL12B, MYL6, MYO15A, MYO18A, MYO18B, MYO1D, MYO1H, MYO7A, MYO7B, MYO9B, MYOF, MYOM1, MYOM2, MYPN, MYRIP, N4BP2, N4BP2L1, NAA60, NAAA, NAGK, NAGLU, NAGPA, NALF1, NANP, NAP1L4, NAPB, NAPRT, NARF, NBEAL1, NBN, NCAN, NCAPH2, NCF4, NCOA6, NDE1, NDRG3, NDUFA10, NDUFA12, NDUFV3, NECTIN2, NEK6, NFATC1, NFATC3, NFKBIB, NFRKB, NGRN, NIBAN1, NIPA2, NIPAL1, NIPSNAP3B, NKIRAS1, NLK, NLRC5, NLRP1, NLRP12, NLRP2, NLRP7, NME8, NMI, NMNAT2, NMNAT3, NMRK1, NMT1, NMT2, NOD2, NOL4L, NOP16, NOS2, NOTCH1, NPAT, NPEPPS, NPLOC4, NPPB, NQO2, NR1D2, NRDE2, NRXN2, NSD1, NSFL1C, NSG1, NSUN2, NT5C1A, NT5C2, NT5C3A, NT5DC3, NT5M, NTAQ1, NUCB1, NUCKS1, NUDCD2, NUDT21, NUFIP2, NUMBL, NUP93, NVL, NYAP1, OAS3, OASL, OCIAD2, OCM2, OGFOD3, OLFM4, OLFML2B, OPA3, OPCML, OPLAH, OPRD1, OPTN, OR1F1, OR2AG1, OR6N1, OR9Q1, ORAI2, OSBP2, OSBPL5, OSER1, OSTF1, OTUB2, OVCH2, OVGP1, OVOL2, P2RX1, P2RX4, P2RY1, PABPC1L, PACSIN2, PADI1, PADI2, PAK5, PALLD, PAM, PANX2, PAPSS1, PAQR6, PARP14, PASK, PBX4, PC, PCBD1, PCGF6, PCM1, PCMTD2, PCNT, PCNX2, PCNX3, PCSK5, PCSK7, PCYOX1, PDCD4, PDE10A, PDE1C, PDE4D, PDE5A, PDE8B, PDE9A, PDHX, PDRG1, PDZD7, PDZK1IP1, PEAK3, PFAS, PFDN1, PFKL, PFKP, PFN1, PGAM5, PGM5, PGPEP1, PHACTR2, PHAF1, PHC1, PHF11, PHF20, PHF21A, PHF21B, PHGDH, PHIP, PHLDB1, PHLDB2, PHLDB3, PHLPP1, PI16, PI4KA, PIAS4, PIGU, PIGX, PIK3C2A, PIK3R3, PIK3R6, PINLYP, PIP4K2A, PIP5K1B, PJA2, PKIA, PKIG, PKN1, PKNOX1, PLA2G4C, PLAAT3, PLCB3, PLD3, PLD6, PLEK, PLEKHA1, PLEKHA7, PLEKHA8, PLEKHF1, PLEKHO1, PLEKHO2, PLGRKT, PLPBP, PLPP1, PMEL, PML, PMM2, PNKD, PNO1, POC1B, POC5, PODN, POLD1, POLDIP3, POLM, POLR1A, POLR1B, POLR1D, POLR1E, POLR2A, POLR2B, POLR2E, PON2, POR, PPA2, PPAT, PPEF2, PPFIA1, PPFIBP2, PPIE, PPIH, PPIL2, PPL, PPME1, PPP1CB, PPP1R14B, PPP1R7, PPP2R3A, PPP3CA, PPP4R2, PPP6R1, PPP6R2, PPT1, PRDM10, PRDM12, PRDM16, PRDM7, PREPL, PRG3, PRIMPOL, PRKAG2, PRKAR1A, PRKCB, PRKCH, PRKCI, PRKCZ, PRMT2, PRORP, PROS1, PRPF31, PRPH2, PRR14L, PRR30, PRRC2B, PRXL2A, PSD4, PSMA1, PSMA6, PSMB8, PSMC4, PSMD2, PSME4, PSORS1C1, PSPH, PSTPIP1, PTAFR, PTGER2, PTGER3, PTGES3, PTGIR, PTK7, PTPN22, PTPN23, PTPN9, PTPRG, PTPRN2, PTPRT, PTTG1IP, PUS10, PXYLP1, PYGB, QRSL1, QSOX1, QTGAL, RAB11B, RAB12, RAB14, RAB24, RAB31, RAB36, RAB3C, RAB5C, RAB8A, RABAC1, RABEP1, RAD17, RAD51B, RAD54L, RAF1, RALBP1, RALGPS1, RANBP1, RAP1GAP, RAPGEF1, RAPGEF3, RASSF5, RBBP5, RBM39, RBM6, RBMS1, RBPJ, RCCD1, RCN1, RCN2, RDH13, RELN, REV1, REXO4, RFNG, RGS17, RHOD, RHOQ, RIBC2, RILPL2, RIN3, RIPOR3, RLF, RMDN3, RNASEL, RNASET2, RNF10, RNF123, RNF216, RNF43, RNMT, RNPEP, ROBO3, ROBO4, RPA1, RPAIN, RPGRIP1, RPH3A, RPL13, RPL28, RPL3, RPRD1B, RPS13, RPS21, RPS3, RPS6KA1, RPS6KA2, RPS6KC1, RPTOR, RPUSD4, RRAGA, RRAGD, RSPH4A, RSRC1, RTKN2, RTN1, RTN4IP1, RTN4RL2, RUFY1, RUNX1, RUNX2, RUSC2, RUVBL2, RXRB, RYR1, S100A11, S100A7, S100P, SAMD9, SAMM50, SAP30L, SAXO2, SAXO5, SAYSD1, SBK1, SBNO2, SCAI, SCAMP1, SCAMP2, SCAPER, SCARA5, SCARB2, SCFD1, SCGN, SCLT1, SCMH1, SCML4, SCN10A, SCN11A, SDF4, SDHC, SEC14L1, SEC14L2, SEC14L5, SEC16A, SEC23A, SEC61A2, SECISBP2, SEH1L, SELENOK, SELENOT, SELP, SEMA3C, SEMA3F, SEMA4A, SEMA4D, SEMA5B, SENP1, SENP2, SERINC5, SERPINA1, SERPINB1, SERPINB6, SERPINE1, SERPINE2, SERPINF1, SERPING1, SESN3, SESTD1, SETD1A, SETX, SFMBT1, SFR1, SFT2D1, SFXN1, SFXN4, SGSH, SGSM1, SH2D4B, SH3GLB2, SH3PXD2A, SHANK3, SHC3, SHE, SHISAL2A, SHKBP1, SHLD1, SHMT1, SHROOM3, SHTN1, SIGLEC11, SIK3, SIL1, SIMC1, SIN3A, SINHCAF, SIRAL1, SIRPA, SIRPB1, SIRPG, SKA2, SKAP1, SKAP2, SKI, SKIC2, SLAIN2, SLAMF6, SLBP, SLC10A6, SLC11A1, SLC12A6, SLC13A3, SLC15A2, SLC16A12, SLC1A5, SLC20A1, SLC20A2, SLC22A15, SLC24A4, SLC25A10, SLC25A19, SLC25A25, SLC25A26, SLC25A27, SLC25A35, SLC25A37, SLC26A11, SLC28A1, SLC2A11, SLC2A4RG, SLC2A6, SLC2A7, SLC2A8, SLC2A9, SLC35D2, SLC35E4, SLC36A1, SLC36A3, SLC38A1, SLC38A10, SLC38A9, SLC39A14, SLC39A3, SLC39A4, SLC41A3, SLC43A3, SLC44A4, SLC46A3, SLC47A2, SLC5A10, SLC66A2, SLC67A1, SLC6A16, SLC6A2, SLC6A4, SLC71A2, SLC7A1, SLC7A6OS, SLC9A2, SLC9A4, SLCO3A1, SLCO5A1, SLF1, SLFN14, SLFN5, SLX4, SMAP1, SMC1B, SMCO4, SMG1, SMG5, SMG7, SMIM1, SMPD3, SMYD1, SNCA, SNED1, SNRNP27, SNRNP48, SNRPA, SNX14, SNX19, SNX29, SNX30, SOAT1, SOAT2, SORBS2, SORCS2, SORT1, SOS2, SP100, SP140, SPAG9, SPATA33, SPATA45, SPATC1L, SPECC1, SPEF1, SPG7, SPI1, SPICE1, SPINT1, SPINT2, SPIRE2, SPNS1, SPPL2A, SPRYD4, SPRYD7, SPTBN5, SQOR, SRCIN1, SREBF1, SREBF2, SRGAP3, SRI, SRP14, SRP54, SRRM2, SRRM3, SSC4D, SSR1, SSU72, ST3GAL2, ST3GAL3, ST3GAL5, ST6GALNAC2, ST8SIA1, STAB1, STAB2, STAT6, STEAP4, STK24, STK38L, STK39, STK40, STMN1, STN1, STX2, STX8, STXBP6, SUCLG2, SUGCT, SUGP2, SULF2, SULT1E1, SUMO1, SUN2, SUSD2, SYCE1L, SYCE3, SYK, SYNDIG1, SYNJ2, SYT9, SYTL1, SYTL2, SYTL3, TACR1, TAF1B, TAF1C, TAMM41, TANC1, TANGO6, TAP1, TAP2, TAPBPL, TAPT1, TARM1, TAS2R42, TATDN2, TATDN3, TBATA, TBC1D10A, TBC1D13, TBC1D2, TBC1D22A, TBCA, TBCD, TBPL1, TC2N, TCF23, TCF7L1, TCFL5, TCP11L1, TDRD9, TECPR1, TECPR2, TESC, TESK2, TEX10, TFCP2, TFPT, TG, TGIF1, TGM3, THNSL2, THRB, TIAM1, TIAM2, TIE1, TIMMDC1, TIPE3, TIPRL, TIRAP, TJP2, TKT, TLDC2, TLE4, TLN1, TLR5, TLR6, TM2D1, TM4SF20, TMC8, TMCC2, TMCC3, TMED2, TMEM107, TMEM116, TMEM121, TMEM121B, TMEM123, TMEM131, TMEM135, TMEM143, TMEM161A, TMEM163, TMEM176A, TMEM176B, TMEM181, TMEM218, TMEM230, TMEM245, TMEM266, TMEM268, TMEM272, TMEM43, TMEM45A, TMEM45B, TMEM51, TMEM63A, TMEM63C, TMEM71, TMEM86B, TMEM9, TMT1A, TNFAIP6, TNFRSF10A, TNFRSF10C, TNFRSF10D, TNFRSF11A, TNFRSF13B, TNFSF4, TNIP2, TNK1, TNN, TNNC2, TNPO3, TNRC6C, TNS1, TNXB, TOM1, TOMM34, TOP1MT, TOR3A, TOX2, TOX4, TPCN1, TPCN2, TPD52L1, TPGS2, TPK1, TPM1, TPM2, TPMT, TPP2, TPPP3, TPRA1, TPRG1, TPST2, TRAF3IP3, TRAK1, TRAK2, TRAPPC12, TRAPPC2L, TRAPPC9, TREM1, TREML4, TRERF1, TRIB1, TRIM38, TRIM5, TRIM58, TRIM9, TRIOBP, TRIT1, TRMO, TRMT2A, TRNT1, TRPM7, TRPV1, TSC2, TSEN34, TSGA10, TSPAN14, TSSK2, TTC23, TTC28, TTC3, TTC38, TTC39B, TTC39C, TTC5, TTLL12, TTN, TUT4, TUT7, TWSG1, TXK, TXNL4A, TXNRD2, TXNRD3, TYSND1, TYW1, UAP1L1, UBA52, UBAP2, UBASH3A, UBE2D1, UBE2E3, UBE2I, UBE3C, UBQLN1, UBR3, UBR7, UBTD1, UBXN11, UCP3, UHRF1, UMODL1, UNC13A, UNC93B1, UPB1, UPK1A, UPP2, UQCC1, UQCRHL, URB2, UROC1, USF2, USHBP1, USP20, USP34, USP39, USP48, USPL1, UTRN, UVRAG, VAC14, VAMP1, VARS1, VAV3, VCF1, VCL, VDAC1, VEPH1, VEZT, VNN1, VNN2, VPS13C, VPS26B, VPS33B, VPS37A, VPS41, VPS50, VSTM1, VTN, VWA3B, WARS1, WASHC3, WBP1L, WDFY2, WDHD1, WDPCP, WDR1, WDR25, WDR4, WDR41, WDR43, WDR45B, WDR48, WDR81, WDR86, WDSUB1, WFDC8, WHR1, WIF1, WIPF1, WIPI1, WIPI2, WNK2, WNT2B, WNT3, WNT8B, WNT9B, WTAP, WWP2, WWTR1, XAF1, XKR6, XPO1, XPO5, XPO7, XRRA1, XYLT1, YAF2, YBEY, YBX3, YDJC, YEATS2, YLPM1, YTHDF2, YWHAB, YWHAH, YY1, ZAN, ZAP70, ZBTB22, ZBTB24, ZBTB35, ZC3HAV1, ZDHHC19, ZDHHC22, ZDHHC3, ZDHHC7, ZFP82, ZFTRAF1, ZFYVE9, ZHX2, ZIM2, ZKSCAN1, ZMIZ2, ZMYND12, ZNF10, ZNF114, ZNF12, ZNF121, ZNF124, ZNF133, ZNF138, ZNF143, ZNF207, ZNF211, ZNF226, ZNF234, ZNF264, ZNF274, ZNF304, ZNF318, ZNF319, ZNF333, ZNF362, ZNF417, ZNF423, ZNF461, ZNF473, ZNF555, ZNF584, ZNF592, ZNF598, ZNF609, ZNF613, ZNF623, ZNF627, ZNF683, ZNF7, ZNF74, ZNF773, ZNF789, ZNF8, ZNF829, ZNF83, ZNF843, ZNHIT1, ZNHIT3, ZP1, ZSWIM5, ZYG11B
Column: 41398_2021_1756_MOESM1_ESM.xlsx-3_all_baseline_eQTLs-nearByGene
Caption: differential GR-response gene expression analysis (combined GR-DEA) in all participants controlling for sex (Fig. **1**)  Supplementary Tables (all)

Paper: PMC8669026 (part 1 of 5)
